Paper: PMC10990810
Source: Rummagene, which extracts columns of genes from supplementary tables. Genes are given as human symbols even where the study used another organism, and not in the table's order.

Column: v319.xml-Table_1-Alternative_names
Genes (10): CXCL10, CCL11, CXCL8, CCL17, CCL13, CCL26, CCL22, CCL2, CCL4, CCL3
